Paper: PMC7861438
Gene lists read by software from the paper's tables and supplementary files (Rummagene). Names were converted to human gene symbols, whatever the organism studied; row order is not kept.

Column: pone.0246436.s005.docx-0-Top_20_gene
Caption: in GTEx, and then number of significant eQTLs in interest tissues were displayed in **S5 Table**  Numbers of significant eQTLs of top 10 genes in interest tissues related to BMI-SBP, BMI-DBP and SBP-DBP.(DOCX)  Click here for additional data file
Genes (20): TREML2 REM2 TP53I13 FEV NAP1L1 FBLIM1 ABI3 PSMB3 TRAPPC4 MRPS28 CLIP4 SLC37A4 THRB GNGT2 S100A9 S1PR5 PFKFB3 PHOSPHO1 KEAP1 TFF2

Column: pone.0246436.s004.docx-0-Gene_Nearest_gene
Caption: on chromosome 1q21.1-q21.2. And two SNPs at TRAPPC9 gene were located on chromosome 8q24.3 (**S4 Table**)  SNPs that reached P < 10–5 from bivariate GWAS of SBP-DBP.(DOCX)  Click here for additional data file
Genes (13): ANK2 NSMAF GNGT2 SYT4 RBFOX1 ESM1 TENM4 SDCBP SPINK1 TRAPPC9 GABRB2 PTEN ABI3

Column: pone.0246436.s003.docx-0-Gene_Nearest_gene
Caption: were located on chromosome 13q33.2. Two SNPs at SLC39A11 gene located on chromosome 17q24.3-q25.1 (**S3 Table**)  SNPs that reached P < 10–5 from bivariate GWAS of BMI-DBP.(DOCX)  Click here for additional data file
Genes (11): SAYSD1 LCP2 UFM1 KEAP1 KIF21B ARL15 EFHC2 ROBO1 GNGT2 PHOSPHO1 SLC39A11

Column: pone.0246436.s002.docx-0-Gene_Nearest_gene_gene_gene
Caption: is rs200126670 (P = 2.94×10−7). Ten SNPs near LINC00343 gene located on chromosome 13q33.2 (**S2 Table**)  SNPs that reached P < 10–5 from bivariate GWAS of BMI-SBP.(DOCX)  Click here for additional data file
Genes (10): SAYSD1 ABI3 AKR1B15 GNGT2 ADGRB3 TPRA1 PHOSPHO1 CELA3A KIF21B KEAP1
